Paper: PMC7566641
Gene lists read by software from the paper's tables and supplementary files (Rummagene). Names were converted to human gene symbols, whatever the organism studied; row order is not kept.

Column: 41467_2020_18839_MOESM21_ESM.xlsx-STab18-Unnamed_3
Caption: elements of Fig. 1c, and calculated their density ratio (Fig. 6a and Supplementary Data **18**)  Supplementary Data 18
Genes (335): CREM, ZFP36, BRD4, CDK6, MAFG, ARNT, NOTCH1, MITF, ZMIZ1, JMJD1C, TEAD1, BRD1, ASCL1, NRIP1, KLF4, FOS, BCL6, NR1H2, SREBF1, RBBP5, CDK9, ZNF584, POU2F2, GTF2F1, MBD2, TLE3, CEBPG, RBPJ, CBX1, FOXO1, FOSL2, EGLN2, PROX1, ARRB1, TCF12, HSF1, PIAS1, PAX6, BHLHE40, HBP1, GATA6, SP2, CBX3, DDX5, RUNX2, EBF1, ID3, ZNF384, CEBPB, CEBPD, NEUROD1, ATF1, SRF, NFE2L1, STAT5A, MYC, SP1, XBP1, SIX2, NR5A2, CREB1, EGR1, IRF1, TFAP4, CLOCK, BACH1, CREB3L1, TCF4, KLF5, ZBTB11, E2F1, SSRP1, PHF8, ATF3, SOX6, CHD7, GRHL2, ZBTB7A, NFKB1, YY1, AHR, SMAD1, BRCA1, CHD8, CTCF, ZNF750, HIF1A, NRF1, RNF2, MAX, HHEX, MEF2C, ATF7, EPAS1, KDM4A, TEAD2, ERG, SMAD3, HCFC1, MTA3, KDM4B, BCLAF1, ELK4, TRIM22, IKZF1, BCL11A, RELA, SMC3, PKNOX1, NR2C2, BMI1, HDAC1, CEBPZ, MAFB, TCF7, ARID1B, AR, GTF3C2, AFF4, RUNX1, EZH2, MYCN, ZNF589, NR4A1, SMARCB1, ETV6, HDGF, ZNF263, MAF, TARDBP, TCF25, KDM4C, ZEB1, TRIM28, NIPBL, ZNF217, USF2, TP53, MEIS2, SMC1A, RUNX1T1, IRF2, CIITA, CDK8, MBD3, ELF3, SFMBT1, STAT3, NKX2-2, KLF9, SOX9, MED1, STAG1, BRF2, LDB1, MYNN, ZHX1, MTA2, JUNB, FOXK2, BACH2, ARID2, E2F6, CTBP1, TAF1, TERF1, NCOA2, BMPR1A, KDM1A, STAT1, ZNF207, GATA2, SOX13, YAP1, PML, CBFA2T2, NCOA1, PPARG, NFIC, EP300, ETV4, NONO, SIN3B, NELFA, TEAD4, PRKDC, PGR, HDAC8, PYGO2, FOXA2, SPI1, DNMT3B, FOSL1, DPF2, SREBF2, THAP1, HNF4A, CBX2, ZBED1, MAZ, MLLT1, NBN, ESR2, NFE2L2, PBX2, E2F4, KDM5B, ZNF318, FOXP1, TAL1, PDX1, TCF3, MXI1, GSPT2, ZNF92, KLF13, SIN3A, NCOA3, TRIM24, PAX8, RELB, ZC3H8, NKX3-1, CDK7, ETV1, TERF2, CHD2, ZBTB33, EED, RARA, HMBOX1, FLI1, FOXP2, KAT2B, CCNT2, CUX1, HDAC3, MAFF, SMARCA4, CREBBP, GABPA, TBL1XR1, MAFK, UBN1, NR2F2, ZNF24, HDAC2, MTA1, PAX5, NFATC1, RCOR1, ASH2L, ELF1, NFKB2, ZNF143, USF1, CREB3, SUZ12, MEF2A, GTF2B, SMAD4, HEXIM1, ZNF639, LMO2, IRF9, CSNK2A1, MBD1, ELL2, JUN, TAF3, TFDP1, CHD1, ESRRA, FOXM1, KLF6, ARID3A, CRY1, HNF4G, HMGN3, NR2F1, MIER1, NFRKB, ZHX2, DDX20, NFYA, SAP30, MEIS1, NCOR2, NFYB, RFX5, TBL1X, RXRA, REST, TGIF2, ARID1A, UBTF, BCL3, CTNNB1, CBFB, SMAD5, ATF2, ESR1, BCOR, ZFX, JUND, MNT, ZKSCAN1, SNAI2, VDR, STAT5B, NR2F6, ETS1, JARID2, MED26, TCF7L2, RAD21, CTBP2, BRD2, SIRT6, CHD4, BMAL1, TBP, NR3C1, DAXX, EZH1, SETDB1, PBX3, KDM6B, KMT2B, SMARCC1, DEK, RB1, ZEB2, ELK1, ZNF175

Column: 41467_2020_18839_MOESM21_ESM.xlsx-STab18-Unnamed_7; 41467_2020_18839_MOESM11_ESM.xlsx-STab8-Unnamed_5
Caption: elements of Fig. 1c, and calculated their density ratio (Fig. 6a and Supplementary Data **18**)  Supplementary Data 18
Genes (19): TNNT3, CARS1, TNNI2, ASCL2, SLC67A1, OSBPL5, NAP1L4, TH, SYT8, TSPAN32, KCNQ1, TRPM5, CD81, C11orf21, CDKN1C, INS-IGF2, LSP1, PHLDA2, TSSC4

Column: 41467_2020_18839_MOESM16_ESM.xlsx-STab_13-Unnamed_7
Caption: factors such as PDX1 and NKX2-2 appear both over-enriched and hypermethylated (see Supplementary Data **13**)  Supplementary Data 13
Genes (67): ZNF24, SIN3B, KMT2B, CCNT2, SMAD1, CIITA, NONO, PPARG, MIER1, NR4A1, NFATC1, TCF25, ASH2L, FOSL1, DAXX, GTF3C2, CEBPZ, SREBF2, PROX1, MEF2C, UBN1, ZMIZ1, NCOA3, PRKDC, KDM4B, IRF9, EPAS1, FOXO1, TEAD2, ARID1A, SAP30, SMAD5, TERF2, PAX6, NR1H2, ZNF639, BACH1, LDB1, VDR, CREB3, TFDP1, NKX2-2, ZFX, NEUROD1, PDX1, KDM4A, NELFA, NIPBL, KDM4C, NR5A2, ZNF217, EZH1, RB1, NKX3-1, STAT5A, ZBTB11, GSPT2, PGR, BMAL1, ATF2, HBP1, ZNF750, NCOA2, MAFB, RBBP5, TLE3, RELB

Column: 41467_2020_18839_MOESM18_ESM.xlsx-STab_15-Unnamed_2
Caption: possibility, we next cross-referenced the differential methylation of transcriptional regulator binding sites in the 11p**15**  Supplementary Data 15
Genes (55): NEUROD1, NFATC1, PPARG, TFDP1, MAFB, NKX2-2, FOSL1, CIITA, NCOA2, PDX1, ASH2L, FOXO1, ZFX, TERF2, LDB1, NR5A2, NR1H2, SREBF2, NELFA, EPAS1, SMAD1, PAX6, NONO, NKX3-1, SMAD5, DAXX, ZMIZ1, MEF2C, PGR, STAT5A, TCF25, RELB, PRKDC, KDM4B, MIER1, NIPBL, NR4A1, ZNF750, NCOA3, GTF3C2, KMT2B, SIN3B, ATF2, PROX1, CEBPZ, EZH1, RBBP5, KDM4C, RB1, ZNF24, HBP1, VDR, CCNT2, ARID1A, KDM4A

Column: 41467_2020_18839_MOESM12_ESM.xlsx-STab_9-Unnamed_3
Caption: change against methylation log-fold change for the 28 genes (Fig. 2a and Supplementary Data **9**)  Supplementary Data 9
Genes (21): MRPL23, OSBPL5, LSP1, TSPAN32, TSSC4, INS-IGF2, IGF2, NAP1L4, PHLDA2, TRPM5, CD81, CDKN1C, SLC67A1, TNNI2, TH, ASCL2, SYT8, INS, TNNT3, KCNQ1, CARS1
